Paper: PMC6312402 (part 10 of 14)
Source: Rummagene, which extracts columns of genes from supplementary tables. Genes are given as human symbols even where the study used another organism, and not in the table's order.

Column: elife-41460-supp2.xlsx-UNA1_1-Symbol; elife-41460-supp2.xlsx-UNA1_2-Symbol
Caption: in most cases more than 90% of bEXOmiRs were recovered upon EV fraction sequencing (**Supplementary file 2**)  Data from all sublibrary screens with bEXOmiR recovery rates
Genes (1739): NRN1L, PACRGL, FAM76A, SMPDL3A, DPP9, FTO, PTTG2, WDR73, PABPC4L, NXN, VTA1, TPX2, ATRIP, AMOTL1, ITGB1BP2, ASNSD1, CEP97, ATXN1L, FHIP1B, CLCF1, RPL41, PRADC1, MTSS2, SYCE1L, CCDC97, FBRSL1, ADI1, KIAA0040, CPPED1, RFTN1, ZNG1F, ERI2, IFT70A, HDGFL3, FPGT-TNNI3K, KLLN, CRACR2B, SAXO4, WHRN, FAM78A, APIP, LYSMD2, CMSS1, ATOSA, HAPLN2, WDR64, MEIG1, GCNA, DOK3, TELO2, ELAC1, CCDC61, AP5S1, ZFYVE28, STN1, LGI2, COPS9, NPIPB5, DICER1, PPM1N, TRIM39-RPP21, TTC39B, PSMG1, ZSWIM1, PRXL2C, TRIM44, TMA16, TJP1, RAB27A, EHBP1L1, TMEM253, ANAPC15, GAB2, ZMYND19, ABHD17C, KLHDC4, DNAH14, PLAAT5, TBC1D32, SHISA7, LZIC, DPCD, TNFSF12-TNFSF13, CRTAP, NUDT3, ABRAXAS1, TDRP, CFAP36, MCOLN3, B3GNT9, TEN1, SMYD4, MORN4, RSBN1L, ZCCHC10, GAB3, FBRS, PRSS56, RAB3IL1, AKIP1, CUTC, WDR43, ABHD3, PCDHA8, BEX4, TICAM2, FLYWCH2, PTGES3L-AARSD1, SH3PXD2A, DCAF11, HDGFL1, GXYLT1, INTS13, SIRAL1, RPGR, SLAIN1, KLHDC8B, BSPRY, AP5B1, LNP1, TBC1D2, CCDC174, TCAF1, CENATAC, MOV10, DAND5, MACF1, DOK4, NXT2, COL4A5, RAB39A, WDR47, BLTP2, DCP1B, ZSWIM7, CHMP4C, DENND6A, SS18L2, CSAG1, RUNDC1, CCDC169-SOHLH2, SWT1, AKIRIN1, CSRNP2, DRC9, PCDHA2, LHB, INKA2, DPYSL5, TYW5, HYLS1, SYDE2, CKLF-CMTM1, TBC1D10C, TRMT44, ZSWIM4, AFTPH, NUDT22, PCED1B, DESI1, COL6A1, KMT2A, CCNYL1, TMEM42, NXPH3, GPN2, FAM124B, GARIN1A, SPMIP8, SZRD1, NADK2, PLAC1, UNC119B, PHF23, LAS1L, NXPH4, PCDHAC1, KAZN, GALNT12, CYRIB, CCDC14, TSG101, NMB, WDR72, GPATCH11, RGS10, SAMHD1, BCAS4, ADPRS, FIGNL1, RASIP1, PARP9, PCDHGA1, APLN, RGP1, ZNHIT1, TRPM4, DENND2C, WFIKKN2, PLEKHA5, COL12A1, SPATC1L, CCSAP, SPATA21, CAAP1, NCKAP5L, GID8, CCDC70, LIMD2, MICAL2, IER2, SACK1D, CCL26, SYTL4, SDE2, KLHDC1, PPP1R42, HGS, RIMKLB, DDA1, CT45A5, USP6NL, TECPR2, EFHC2, DCTPP1, PROB1, DTWD1, FYRD1, ZC3H12D, MPP3, ENOX2, YJU2, SNX22, FAM204A, METTL2A, TTLL11, IFT80, DMKN, CORO2A, GRAP, NSMF, DNAI7, SNX25, DYNC2I1, PNMA2, TTLL13, C1QTNF5, SCUBE1, TBC1D10B, IFT56, EEF2KMT, NAA30, HYCC1, JCHAIN, TVP23C-CDRT4, CCDC87, TBC1D2B, NDUFC2-KCTD14, LOXL3, DENND11, VMAC, SYCP2L, GGACT, ATAD3C, GSDMD, CCDC24, METTL13, ENSA, WAPL, ANKRD36, LENG8, GPCPD1, TAFA3, OLFML2A, TWSG1, CCDC17, CCDC112, NUDT15, NHLRC4, SSC4D, FAM114A1, LANCL3, POTEE, TSNAXIP1, CBY3, SH3BP2, FAM228B, MCRIP1, SGF29, DSCC1, SNCAIP, PROSER1, MOCS2, BCL2L15, ANKRD37, CCDC86, JMJD8, ZSWIM8, EFCAB11, NBPF10, OLFM2, CTC1, GOLGA7B, ZBED11, IFIT1, MATN4, ASTN2, ARRDC3, ENOX1, VWDE, KIAA1328, CNOT11, HAPLN3, ATOSB, TEX12, MANEAL, CEP83, HDDC3, TBC1D9B, ETFBKMT, SRRM5, PLEKHG5, PINLYP, SPDL1, TTC23, CC2D2A, NUDT17, FAM117B, LTBP3, SFI1, LRRC40, TSSC4, NLRP7, ATAD2B, FAM43B, EFNA1, TTC13, AGO2, MAGEB1, CCN1, AGAP1, TIPE2, RASSF8, NFKBID, TBKBP1, FAM170B, WASHC4, ABHD15, ST20-MTHFS, ANKRD50, LCP2, THYN1, MB21D2, ISY1-RAB43, TSACC, KMT2E, PCDHGB4, LYRM9, TXNDC2, PHF11, SHCBP1, STRIP1, LY6E, NT5C1B-RDH14, FAM168B, IER5, ATXN7L3, NIBAN2, SFMBT2, METTL5, LGALS8, RSPH1, HMCN1, RMI1, JADE3, SECISBP2L, ATAT1, A2ML1, TPRN, CCDC85B, TTC27, FGFR1OP2, RTBDN, BUD13, KIAA0232, ARHGAP18, FNIP2, TEX22, TBC1D1, SELENOW, PCF11, FHIP1A, GALNT8, TNIP2, HEATR5B, PIH1D1, SDCBP, ZBTB8A, NRTN, RTKN2, OSGIN2, LY75-CD302, VPS37D, INTS8, C2CD4A, SMCR8, LARGE2, COBL, APOBEC3D, RCCD1, RAD21L1, STC2, EXOC3L2, LRP2BP, GCC2, SH3YL1, CHI3L2, RPS10-NUDT3, FSD1, ZC3HAV1L, GNG12, STRN4, SAMD1, CCDC180, ESPNL, TAMALIN, STIMATE-MUSTN1, ZNF10, MPP7, AKR1E2, CLEC18B, CFAP263, ADAMTSL4, OSER1, NPB, ZNF853, KCNAB3, TBC1D10A, SLIT1, PSMG4, LRRC20, FAM222A, PXYLP1, LRRC39, PDCL3, PCDHA7, COMMD8, SMYD5, CYB5R5, PARP6, LRRC46, CCSER2, INO80B, GARRE1, SIKE1, ARHGAP23, SYT7, TMEM35B, FAM120C, GOLPH3L, PCDHA6, COMMD6, WASHC2C, EIPR1, UTP14C, PDCD6IP, RTTN, TSLIG3C, HCFC1R1, R3HCC1, YPEL2, B4GALNT4, PPP1R3G, CCDC154, PYROXD1, SPATA2L, LPIN2, FAM199X, MKLN1, PDZD7, NUDT14, BIVM-ERCC5, PHYKPL, PCDHA3, WDR35, SYAP1, SLFN14, CNOT12, FAM168A, CYSTM1, TTC21A, SHD, ANAPC16, BBIP1, MYOM3, TTC12, GCC1, UBE3D, IGIP, CCDC82, WDR62, CCNI2, PCMTD1, ZZEF1, MUSTN1, R3HCC1L, CCDC150, AMN1, MROH1, LTO1, ZC4H2, NOL11, ZBTB42, TMEM184A, SAMD12, FAM228A, MORN1, ZCCHC24, DKKL1, STPG1, ZNF862, MDH1B, TSR2, NACA2, SP9, FAM227A, DYNC2I2, HYKK, GPALPP1, WDR87, CCDC9, HNRNPA2B1, NUDT18, TADA1, LRRC57, PEF1, DLGAP4, FAM221A, HNRNPUL2, ZCWPW2, NT5DC2, FAM78B, IGBP1, CORO7-PAM16, FRS3, IFT81, HBQ1, BTBD19, ADM5, RUFY3, LRTOMT, YTHDF1, HBZ, TET3, DESI2, SPAG7, AEN, C2CD2L, HECA, MYBPHL, VCF1, BORCS5, ERICH1, PLEKHB1, EBLN2, LCA5L, PBLD, MAGEA12, PPHLN1, LRRC69, CCDC88C, JOSD2, MATN1, ANKRD63, BEND6, ARHGAP9, CLEC11A, ADPRH, NUGGC, ARTN, CNRIP1, COMMD7, PPDPF, ENTR1, WDR55, TOB2, UNC119, CASKIN2, SAMSN1, FAM114A2, CCDC171, PTMS, CCDC146, CFAP184, SAMD13, HOMER2, MSANTD2, PLEKHM1, MBIP, TBC1D8, SMAP2, CRTC3, ANP32D, MFHAS1, BRD10, LRG1, NOTUM, ZNF737, KHNYN, NBPF15, SLX9, PCIF1, METTL18, PRR14, TRPT1, S100Z, WDR75, NUTM2A, DCAF10, YTHDF2, LOXL4, PRMT9, GAGE10, RUMY2, MATCAP1, RASL10B, TTI1, PHF19, FHIP2B, UAP1L1, DENND1B, CHMP7, CCNQ, INIP, SYCE2, NKAP, IQGAP3, ADPRM, MIS18A, TXNDC17, ANKRD28, FAM193A, TCTN1, MMRN2, RBAK-RBAKDN, POC5, NENF, NACC2, CHTOP, FSTL1, TTLL7, PCDHA11, IFI27L2, IGFL2, IQCC, CCDC77, SETD4, VASH2, CORT, LUC7L2, RNASEH2B, S100A16, CCDC106, SAMD11, TTC17, SPATS2, GARIN5A, NTF4, ALDH16A1, SPAG1, SHOC2, TTC33, EML3, DCAF4L1, INTS11, NAV2, GXYLT2, SPIN4, NUP62CL, WDR13, GPRIN1, WWC2, EMILIN2, DENND5A, CSRP2, DENND1C, BAIAP2L2, CHTF8, SH2D5, FCHSD1, CEP164, VPS4B, FAM89A, PIH1D2, LRTM3, CCL27, CT45A6, RMND5B, LRRC75B, COMMD3-BMI1, SLC39A14, IQCK, GSTCD, CCDC78, PXT1, AP4S1, C2CD2, YY1AP1, MAP7D1, DYNLT2, PDLIM4, URB1, EDC3, FAM135A, SAMD9, HNRNPLL, TEX19, HAUS4, NTMT1, ZSWIM5, GEM, CCDC28A, GDF9, ART5, ACTR3C, PHYHD1, BMP8B, FAM178B, PHETA2, WDR5, LIX1L, CCDC124, ASAH2B, IWS1, DPY30, RTKN, EEIG2, MAP3K7CL, WTIP, CLIC3, ANKRD40, GPKOW, ZNF559-ZNF177, TTC23L, PIWIL3, CTF1, TIPRL, TCEAL9, METTL27, CCDC7, SETD9, NDC1, FBLN2, SPOCK2, LEAP2, AMMECR1, ANKH, RANBP6, JADE1, CIAPIN1, NBPF3, CNIH2, ARMC8, TESPA1, CCDC127, DCAF17, GTSF1, MTFR1L, KANSL2, LCN10, VAMP7, HYPK, TBL2, TBC1D22B, EXOC3L4, FAM13A, WDR53, LPXN, SHC4, GGT5, CEP20, CFAP97, NBEAL2, GNAT2, CLEC16A, ZC2HC1A, ZC3H12A, PLAC8L1, SPATA25, MEIOB, SNAP47, MAPDA, OARD1, FBN3, NAA40, ARHGAP11B, PCDHGB3, RUSC2, MORC2, LRWD1, KMT2D, FAM177A1, RMND5A, CCDC142, CAGE1, AGBL3, BICDL1, TET2, NEDD1, RAB35, EML6, EGFL7, MAGED2, RASL11A, YKT6, ODF2L, METTL22, MORN3, ZAR1, S100A5, TRAPPC9, MZT1, DACT3, ZCCHC14, IL22RA2, DLGAP3, EBI3, KIAA1191, LRRIQ3, SHF, BEX2, SIPA1L3, CDNF, FAM185A, GIGYF2, URGCP-MRPS24, BAIAP2, CCDC181, CPLANE2, DCAF7, ZNF814, RAB27B, GCOM1, CAPS, NABP2, FAM110D, MSL1, ANKRD24, RPL36A-HNRNPH2, VWCE, SACK1F, TSLP, FHAD1, C2CD4C, DONSON, DCAF12, GMFG, SPATA22, HORMAD1, PCDHGB7, METTL25B, SETD6, PCYOX1L, SURF2, KLHDC2, ZYG11A, RFESD, TP53INP2, STAM, PGLYRP4, SAPCD2, MATCAP2, NBEAL1, CIAO2A, RGS17, THOC7, SH2D2A, PCDHA5, PRH1, ZBED6, ANKS6, KIAA1586, DPH7, XPO5, GSDMB, MAGEB6, MEF2B, WBP2, DCDC2B, IFFO2, PLEKHG2, KRABD4, RAP2C, DHRS13, IDNK, CLPSL2, FAM120AOS, DYNLT4, ARHGAP19, PSRC1, ANKRD39, MNMIP1, OST4, LRRC71, CIMAP3, WDR81, SLF2, HJURP, KLHDC7B, TTC21B, TMEM102, MFAP1, YDJC, CHML, SERPINB8, SMIM1, PCDHA10, LSM12, VPS50, INTS3, ANGEL2, VCF2, HEMK2, THEM6, CTDSPL2, HCST, STX5, TICRR, FAM43A, IL34, RIBC1, PODNL1, COL9A2, IL18BP, TBC1D12, CCDC57, HEATR6, NAA38, CTNNBL1, PCDHA4, SPON2, INO80E, MIPOL1, SMG7, CYTIP, ZDBF2, BLTP3A, PRRC2C, FAM53C, CCDC91, ISM1, ZG16B, HID1, RNASEH2C, FAM151B, HAUS8, ZFYVE21, ARMCX5, INTS10, CCDC43, PITHD1, PLEKHA7, CARF, EME2, PTER, MAP1LC3B2, CCDC85C, MNS1, TENT5A, SAMD10, TBC1D7, NPIPA1, FCRLB, CCDC121, PPIP5K2, RBM14-RBM4, UVSSA, FAM217B, VPS9D1, MINDY3, CEP85, PXDC1, ZMYM1, INTS6L, SACK1H, AZIN1, METTL23, AFAP1, TXNDC9, FDXACB1, YPEL5, TCP10L, CDR2L, SAMD14, EDARADD, SHB, UBALD2, DBNDD2, ARMC9, MZT2A, ZNF844, CARMIL3, ASTE1, ANKMY1, CRTC2, AMMECR1L, BTBD8, PCDHA13, AMIGO3, CDCA4, DRC10, MINDY1, KIAA0753, COPRS, MMS22L, COLEC11, KIAA1143, MORC4, B3GNT8, CCDC12, FAM219B, LGALSL, CCM2, MON1B, ANXA9, CCNDBP1, TEPSIN, ANKLE1, ANKRD23, RASGEF1A, PUS10, USB1, PRPSAP2, MAP10, HSPE1-MOB4, RPAP3, TENT5B, KIAA0825, NDRG1, SACK1A, AIDA, GYPB, MIA3, ZNG1B, BRWD3, CRIP3, FRZB, OCEL1, FAM13B, WDR74, TLNRD1, ZNG1E, WDR82, NUMBL, PDZD4, CCDC125, AAGAB, NCS1, RFLNB, FAM181B, CLHC1, GCHFR, EML5, MEA1, TCP11L1, HS1BP3, ICE2, TBC1D3, CCDC107, ZNF846, NAIF1, CCDC15, CHST5, ADAT3, DRC7, PMF1-BGLAP, SLC43A3, CCDC66, RESF1, MVB12A, TMEM201, TTI2, ARHGAP28, RAMAC, CAPG, FGF21, SMPDL3B, CCL25, DNAAF2, SNX11, ZNF726, WDR4, LEPROT, GLB1L2, ERV3-1, FAM53A, TRAPPC13, FCHO2, COL6A3, MPP2, FAM120B, TMSB4X, CASTOR1, PCDHA1, CDADC1, LAGE3, DIXDC1, OTUD3, EVI5L, FLG2, TCTN2, INHBC, IL11, GATD1, CCDC137, INKA1, ATXN2L, PPIP5K1, MIEN1, CD59, CBY1, MORN2, BEX5, NHLRC2, RALA, NHLRC3, LEPROTL1, CEP44, GUCD1, CHSY1, FYCO1, SMKR1, SPEF1, CCDC169, NRDE2, THOC6, PGBD2, MRFAP1, GLOD5, LRRC61, GINS3, CHAC1, HPS5, WHAMM, ANKRD9, PRR4, RBM33, SEMA3G, SAP25, MCMBP, COL15A1, COG7, GPRASP3, DDX60L, LY6G5B, M1AP, RUMY4, DIS3L2, TSR3, S100PBP, SNX6, POPDC2, IFT46, EFHB, MTCL1, CCDC138, NPRL3, ZCCHC18, DNPH1, KIAA1614, CCDC102B, HAUS6, VWA3A, CBLN3, KNOP1, GMFB, FNIP1, BCL2L2-PABPN1, ZNF185, PCMTD2, FAM222B, FSD1L, THADA, CCDC157, SWI5, B9D1, HBE1, RALGPS2, TSGA13, POLR2J3, TJP3, KLRC4-KLRK1, CHST10, GGCT, ZNHIT2, GPATCH2, REPS1, PHYHIP, AUNIP, HSD11B1L, DCAF16, TTPAL, AK9, NTNG2, GPR75-ASB3, FGF5, BTBD3, CLIP3, RAB11A, TCAF2, LIME1, PABIR2, BSDC1, PRR14L, ZSWIM6, BBS9, STRIP2, PALM3, LCA5, C1QTNF4, RASSF3, MICOS10-NBL1, INCA1, NHERF2, NBPF4, YPEL1, LRRC1, FAM227B, ATP5MF-PTCD1, MINDY4, ZPBP, KMT2C, PNMA8A, EXD1, CRLF3, TOGARAM1, MPP1, HEMGN, COMMD2, B9D2, SMCHD1, STXBP4, TIMP4, MEAK7, PCDHGA3, RASAL3, PRRC2B, PSPN, C1QTNF3, LRRC58, NAPEPLD, GPN3, KLHDC10, SPTY2D1, SH2D4B, ISG20L2, HYCC2, SLAIN2, SLFN13, INTS12, ZNF850, ARFIP1, SESTD1, CCDC120, POMZP3, USHBP1, SH2B1, SERF2, RILPL1, LYG1, RILPL2, IL23A, WRAP73, INTS14, PCDHGA6, QTGAL, RPP25L, ARRDC1, SEMA7A, LRRC42, CFAP43, PHLDB1, DTWD2, MAGEC1, DOCK7, ZNF587B, MISP, TMA7, BBS2, BABAM1, PGM2L1, ISOC1, BCL7C, BICRAL, FAM216A, BZW1, PNMA3, SVBP, PYROXD2, HPS3, UCN, MKS1, SH2D6, ATXN7L2, DMTN, BEND3, METRN, CD200R1, CRYZL1, SMPD3, IFRD2, ZNHIT6, HAMP, RGS18, FILIP1L, SAAL1, ARHGAP31, RNF223, SERPINB1, SKAP2, FAM107B, OBSL1, AAR2, CASS4, FAM91A1, ETAA1, RELCH, TTLL4, COPS7A, LRATD2, CALML4, SH3BGRL2, ANKS1A, MTURN, ROPN1L, FKTN, MREG, FAM149B1, CAMKMT, COPS7B, C1QL4, PJVK, FAM90A1, RTL8C, LRRFIP2, MROH6, SMIM17, TBC1D14, TTC7A, POC1B-GALNT4, SPATA33, WDR5B, TBC1D31, ADAT2, ARL14EP, SANBR, ATG2B, LEKR1, DOK2, CCDC18, LRRC70, EMILIN1, UFSP1, LUC7L, DCAF15, ZYG11B, STPG2, NBPF9, SLX4, SNX21, AXDND1, KHDC1L, EFCAB5, SCIN, GLMN, KIAA1958, SH3BGR, CFAP58, URGCP, FUOM, CFAP44, EAPP, IQCH, MANEA, ARPC4-TTLL3, EXPH5, NHSL3, AHNAK2, GAREM2, PHF20L1, SIGLEC6, NAT9, DRC12, NUDCD2, SPICE1, MTCL2, YPEL4, MSANTD1, DYNC2LI1, EYS, CCDC102A, RTL8A, STYX, ASIP, HDGF, NBPF1, SH2D3C, TSTD2, LRRC23, CFAP210, VWA1, PRXL2B, RNF224, ATXN7L1, ITPRID2, GAGE12J, COMMD3, AKIRIN2, WDR45B, CAMSAP3, FRAT2, RAN, DUS4L, AGAP5, TLCD4-RWDD3, MAMSTR, OTULIN, CWC25, IL32, AMDHD2, ARL16, PROSER2, HPCAL1, PLEKHG4, S100A14, UBAP1L, ARHGEF39, KMT2B, INTS4, FAM133B, SBK3, LRRC56, PIWIL4, COG6, DROSHA, DCAF8L1, MOCS3, ANKRD12, PABIR1, GP6, CIBAR1, RP1, GMIP, TBC1D3F, KCNAB2, CCDC74A, FBF1, RASGEF1C, TATDN2, CHAC2, TASOR2, TTLL10, NTAQ1, IHO1, TASOR, MORC3, PCED1A, FAM111A, MBLAC2, PCDHGA10, GPRASP2, WDR27, CRYBG2, EID2B, ARMC7, CCDC69, TBC1D25, NPL, CCDC28B, AKT1S1, MT1F, ICA1L, SHLD2, NSUN4, MSANTD3, FAM229A, CDRT4, SH3BP5L, METTL9, LRRC28, WDR54, ATG16L2, RSBN1, WDR77, NAA60, CPTP, SSUH2, SPAG16, PRR13, TJAP1, RAB11B, CCDC40, ITFG2, RUSC1, CEP19, MAGEF1, LYPLAL1, SPATA20, SCOC, MTG2, FAM117A, TIPE3, SFR1, SPATA17, PPY, ARPP19, CCDC62, FGF11, FAM219A, FAM89B, TYW2, RALGAPB, LRRCC1, ST6GALNAC1, MSRB1, MUC5B, TENT5C, SMU1, MXRA7, SINHCAF, ABHD17B, ATXN7L3B, GPATCH4, GCSAML, PRR19, WASHC2A, ASIC3, STEAP1B, TBC1D16, SFMBT1, SH3BGRL3, DHRS12, KRT79, SLC26A1, AGAP6, PCDHA12, STC1, CMTR1, FHIP2A, JADE2, SPAG17, DCAF1, FAM50A, RAB3GAP1, IFIT2, QSER1, CCDC71L, TUFT1, RTF2, ARMC12, PPAN-P2RY11, PIBF1, MSANTD3-TMEFF1, BBS7, BNIPL, DBNDD1, VSIG10L, KATNAL2, DPH6, ABRACL, DEF6, RIMKLA, CIMAP1D, CFAP53, YTHDF3, UFSP2, ANXA2R, SCAI, TSGA10IP, AAMDC, SCUBE3, FLYWCH1, ARHGAP15, PTAR1, SAGE1, ATAD5, DENND3, BCDIN3D, AMBRA1, TIFA, FAM131A, KRCC1, YPEL3, TBC1D30, DCAF8L2, B4GALNT3, SCLT1, CMIP, RSPH3, FAM47E, ECSCR, STAP2, TSLIG1, RABL6, NSMAF, PLIN5, CYB5D1, ST8SIA6, CEP295, ANO8, SAXO2, CCDC13, ALKBH6, SRRD, LURAP1, YAE1, PATL2, QRICH2, CEP57L1, CHURC1-FNTB, PATL1, CXCL17, MBTD1, DNAAF3, SETD3, ZNF865, VPS37C, PDCD2L, BEND5, STRN, MCIDAS, EFCAB12, ARMC2, MZB1, ARL13B, NAA35, CKAP2L, MELTF, SPOCD1, TNPO2, HMCES, CCDC126, BLOC1S4, RBBP8NL, DGCR6, MAGEB2, TXNRD3, MT1A, SPATA24, NDOR1, CAB39L, TBC1D23, TULP2, SMIM13, METTL4, FRA10AC1, FAM229B, METTL16, CFAP92, FEZ2, YBX1, HEXD, PTX4, ANKMY2, DTD2, SH2D3A, MUC17, CC2D1B, ABITRAM, ZNG1A, YJU2B, SLX4IP, ANKRD34A, MIIP, FCHSD2, SPTSSA, CEP95, GAL3ST2, BMP8A, PCDHGB2, ANKDD1A, SIMC1, ECM1, GSDME, SPIN3, PPP1R26, C2CD3, LINS1, CCDC30, NOS1AP, EFCAB7, WDR41, ANKRD31, DMWD, FRAS1, B3GALNT2, NTMT2, TIRAP, IFT22, RTCB, FLACC1, SRFBP1, NBPF14, TGM1, LIMS2, GSKIP, SGSM2, DENND6B, DLG5, PLEKHO2, TOB1, XTBD1, LEFTY1, INO80D, GPBP1L1, SLC7A6OS, DENND4B, GUCA1B, CEP85L, BLTP3B, SLC35E2B, H2AC14, PYM1, FNBP4, ANKRD52, CWF19L2, SLC35B2, NPTXR, NPW, CCDC8, OSCP1, MAGEA3, DENND2D, MSS51, NPFF, PAGR1, TTC31, INTU, ATP6V0A1
